Paper: PMC4816878
Source: Rummagene, which extracts columns of genes from supplementary tables. Genes are given as human symbols even where the study used another organism, and not in the table's order.

Column: main.nxml--Symbol
Caption: (Table 4). A list of the top 20 differentially expressed genes is shown in **Table 5**  Top 20 differentially expressed genes (out of 853) (fold change >1.5, FDR <0.05)AMOTGLALGALS3BPMYCNCAPG2NEFMNDRG1SLIT2SLC39A10MLLT4NPTX1KRT8TRIB1TMEM164SORDCLUADCY3CXCR4ALDH1A2TLE4
Genes (20): CLU TMEM164 KRT8 ADCY3 LGALS3BP TLE4 AMOT TRIB1 NCAPG2 CXCR4 ALDH1A2 SLC39A10 SLIT2 GLA NPTX1 NEFM AFDN MYC SORD NDRG1
